Paper: PMC3492353
Source: Rummagene, which extracts columns of genes from supplementary tables. Genes are given as human symbols even where the study used another organism, and not in the table's order.

Column: pone.0048418.s001.doc-0-Human_Gene
Caption: served as expression controls. The target sequences for the qNPA probes are provided in **Table S1**  Target sequences of human Toll-like receptor (TLR), human housekeeping genes (glyceraldehyde-3-phosphate dehydrogenase, GAPDH and beta actin, ACTB) and the plant Arabidopsis thaliana AP2-like ethylene-responsive transcription factor ANT gene (ANT) used in the mulitplex quantitative nuclease protection assay (qNPA) developed for this study. (DOC)  Click here for additional data file
Genes (6): ACTB GAPDH TLR2 TLR3 TLR4 TLR6
